Paper: PMC11911335 (part 3 of 3)
Gene lists read by software from the paper's tables and supplementary files (Rummagene). Names were converted to human gene symbols, whatever the organism studied; row order is not kept.

Column: Table5.xlsx-Supplementary_Table_S5-Supplementary_Table_S5_Cell_type_signatures_utilized_in_spatial_transcriptome_analysis
Genes (431): AADAT, ABCC8, ABTB3, ADAMTS13, ADAMTS19, ADAMTS7, ADAMTSL2, ADCY1, ADCY2, ADCY4, ADGRA2, ADGRL2, ADH4, AFF2, AFF3, AGMO, AKR1A1, ALX3, ANTXR2, APBA2, APCDD1, APOB, ARK2C, ARL9, ARSB, ARVCF, ASAH2B, ASXL3, B4GALT7, BID, BMERB1, BNC1, C3orf52, C3orf70, CACHD1, CACNA1I, CACNB4, CADM1, CALCRL, CAMK1D, CCDC136, CCDC169, CCDC169-SOHLH2, CCDC3, CCDC88C, CCN4, CCNJL, CDH11, CDH12, CDH20, CDH7, CHRFAM7A, CHRM2, CHRNA1, CHRNA7, CHST1, CLCN7, CLMP, CLP1, CLTCL1, CMTM8, CNKSR3, CNR1, CNTN3, CNTN5, CNTNAP2, COL14A1, COL25A1, COL26A1, COL6A3, CPA6, CPB2, CPE, CPED1, CPLX2, CPNE7, CRLF1, CSGALNACT1, CUX1, CUX2, CXCL12, CXCR4, CYB561A3, CYP26A1, CYP27C1, CYRIA, DBN1, DCC, DCDC2C, DCHS1, DCLK1, DHX33, DIPK1B, DISP3, DMRT2, DND1, DOCK3, DPH5, DPP10, EBF3, EDAR, EDNRA, EFNA2, ELAVL4, ELP6, ENAH, ENOX1, EPB41, EPHA3, EPHB4, ERICH2, ETS1, ETV1, EYA1, FAM171A2, FAM53B, FAM78B, FAM90A1, FAT3, FBLN1, FBN2, FBXO47, FGF10, FGF2, FGF8, FGFBP2, FKBP10, FLI1, FLRT2, FOXD4, FOXD4L1, FOXD4L3, FOXL2, FRRS1L, FST, FTCD, FZD10, GABRG3, GAD1, GAPDHS, GAS2, GCSAM, GDNF, GFRA1, GGH, GJA1, GLRB, GLT1D1, GNB4, GNG2, GPC2, GPER1, GPR155, GPR161, GPX7, GRAMD4, GRAPL, GRID2, GRIK4, GRIN2D, HEPHL1, HEXD, HFM1, HMCN1, HMGA2, HNRNPA1, HNRNPA1L3, HOXA5, HOXD10, HOXD11, HOXD9, HSD11B2, HSF2BP, HSPA12B, HUNK, HYAL2, IFITM2, IGDCC4, IGFBP5, IL17D, IL1RAPL1, INPP4A, INPP5F, IRAK3, ITGA4, ITGA8, KALRN, KCNG1, KCNG3, KCNH5, KCNH8, KCNJ15, KCNN1, KDM5D, KIF1C, KIF21B, KIF26B, KIF3C, KLRB1, LAMA4, LBX2, LDB2, LECT2, LEF1, LHFPL2, LIMD2, LIPA, LMO2, LOX, LPAR1, LRAT, LRFN5, LRP5, LRRC20, LRRC4C, LRRC8C, LRRTM2, LRRTM4, LTBP4, LYPD6, LZTS1, MAP2K6, MAPT, MARVELD1, MBNL3, MDFI, MDGA2, MEIS1, MEIS2, MEOX1, MEOX2, MEX3D, MFAP2, MICALL1, MMP11, MMP26, MN1, MPP3, MPPED1, MRPS9, MSR1, MTA1, MTARC1, MYADM, MYCN, MYO10, NAV3, NBL1, NCAM1, NDE1, NDST1, NDST3, NDST4, NEURL1, NFATC4, NIPSNAP1, NKAIN1, NKAIN3, NLGN4Y, NOMO3, NOTUM, NOVA1, NPDC1, NPTX2, NPY, NQO2, NRN1, NT5DC2, NYNRIN, OAF, OR51C1, OR51D1, OR51E1, OR51E2, OSBPL6, OSR1, PACC1, PALB2, PALD1, PARM1, PARP16, PAX3, PCBP4, PCDH15, PCDH17, PCDH18, PCDHA10, PCDHA5, PCDHGC3, PCSK5, PDE3B, PDGFC, PDZD7, PGF, PHLDB2, PIK3AP1, PIP5K1B, PLEKHG1, PPP1R3G, PPT1, PRAME, PREX2, PRKCB, PROM1, PRSS3, PRSS48, PTPRG, QSOX2, RAB20, RASA3, RASSF3, RBP5, RGS17, RGS7, RNF175, ROR2, RPL3, RSPO1, RSPO3, S1PR3, SALL1, SATB1, SCRN2, SCUBE1, SCX, SEC14L6, SELENOV, SEMA3A, SEMA3D, SEMA3E, SEMA4C, SEMA6C, SERPINE3, SFTPD, SGCZ, SH2D4B, SH3PXD2A, SH3RF3, SHISA3, SIL1, SIX2, SLC15A1, SLC16A9, SLC1A4, SLC1A5, SLC25A21, SLC2A11, SLC41A3, SLC43A1, SLC6A16, SLC75A1, SLC8A3, SLC9C1, SLCO1B1, SLCO2A1, SLCO5A1, SLIT3, SMIM17, SMOC1, SNCAIP, SOBP, SORBS1, SOX5, SP5, SPATA16, SPEG, SPINK8, SPOCK3, SPRY4, SSC4D, ST6GAL2, ST6GALNAC5, ST8SIA2, ST8SIA4, ST8SIA6, STK10, STK31, STK39, STXBP6, SULT1A2, SULT4A1, SYK, TAF4B, TAFA5, TBKBP1, TBL1Y, TCF4, TEAD2, TENM4, TGFA, TGFB2, THBD, TIAM1, TLL1, TLR4, TLX2, TM6SF1, TMEM108, TMEM132A, TMEM132D, TMEM59L, TMTC4, TNC, TNFRSF19, TRIL, TRPC4, TRPV1, TSPAN11, TWIST2, UNC5B, UNCX, UNKL, USP9Y, VASH1, VASH2, VAX1, VAX2, VCAN, VSTM2B, WASF3, WNT3, XXYLT1, XYLT2, YPEL1, ZC4H2, ZMAT4, ZNF354A, ZNF423, ZNF764, ZNF785, ZNF804B

Column: Table5.xlsx-Supplementary_Table_S5-Unnamed_1
Genes (93): ADAMTS9, AFAP1L2, AMIGO2, ANKRD33B, ANXA1, ASS1, BHLHE40, BNC2, CA2, CASP4, CCN6, CELF2, CLDN16, CLU, COL4A4, CTTNBP2, CX3CL1, DAB1, DSC2, EPB41L5, ERBB4, FBXO21, FGF9, FRMD1, FRMD3, FRMD4B, FRY, FYB2, GADL1, GLS, GNGT1, GRB10, HKDC1, IL6R, IRX1, ITM2B, JPH2, KCNC3, KCNJ16, KIRREL1, KIRREL3, KLF2, L3MBTL4, LGR4, LHX1, LIPC, LONRF3, MAL, MRPS6, MYOF, NDRG1, NOS1AP, NPNT, NRG3, P3H2, PARD3B, PARD6B, PAWR, PAX8, PCED1B, PGK1, PLXNA4, PRAC1, PRICKLE2, PRKD1, PTER, PTGDS, RASAL1, RASL11A, RHEB, RNF19A, S100A10, SAMD9L, SCN3A, SCTR, SHANK2, SKAP1, SLC20A2, SLC38A11, SLFN12, SLFN13, SOX6, SP100, SQOR, SRGAP1, TAGLN3, TFAP2A, TMEM37, TNNT2, VEGFA, WSCD2, XKR6, XYLT1

Column: Table5.xlsx-Supplementary_Table_S5-Unnamed_2
Genes (8): CCR7, CD3E, CD3G, IL7R, LEF1, MAL, SELL, TCF7

Column: Table5.xlsx-Supplementary_Table_S5-Unnamed_3
Genes (15): CAPG, CCL3, CCL4, CCL5, CD3E, CD3G, CD4, CD40LG, CX3CR1, GZMB, GZMK, IFNG, KLRG1, TBX21, TNF

Column: Table5.xlsx-Supplementary_Table_S5-Unnamed_4
Genes (29): BTLA, CCR4, CCR7, CD27, CD3E, CD3G, CD40LG, CD47, CD69, CD8A, CD8B, CTLA4, CXCR3, CXCR5, EOMES, FASLG, GNLY, GZMA, GZMB, HLA-DRA, ICOS, IFNG, IL2RA, LAG3, LAMP1, PRF1, TNFRSF18, TNFRSF4, TNFRSF9

Column: Table5.xlsx-Supplementary_Table_S5-Unnamed_5
Genes (17): CD3D, CD3E, CD3G, CD4, CTLA4, FOXP3, IFIT1, IL2RA, IRF7, LAYN, LEF1, RTKN2, SELL, STAT1, TIGIT, TNFRSF4, TNFRSF9

Column: Table5.xlsx-Supplementary_Table_S5-Unnamed_6
Genes (33): ABI3, ARL6IP1, CCL3L1, CCL4, CD160, CD3G, CD7, CD8A, CXCL13, CXCR6, DUSP2, EFHD2, FASLG, GLRX, GZMA, GZMK, ID2, ISG15, KIAA1671, LAG3, LAX1, MBNL1, NR4A2, PDCD1, PLAC8, PTGER4, PTPN22, RGS1, RGS3, SERPINA3, SH2D2A, TIGIT, VMP1

Column: Table5.xlsx-Supplementary_Table_S5-Unnamed_7
Genes (39): AREG, CCL4, CCL5, CD69, CD7, CMC1, CRTAM, CST7, CTSW, DUSP2, EOMES, FCER1G, FCGR3A, GNLY, GZMA, GZMB, HOPX, IL2RB, KIR2DL1, KIR2DL3, KIR3DL1, KIR3DL2, KLRB1, KLRC1, KLRD1, KLRF1, KRT86, LDLRAD4, MATK, NKG7, PRF1, REL, SRGN, SYTL3, TNFRSF18, TYROBP, XCL1, XCL2, ZNF683

Column: Table5.xlsx-Supplementary_Table_S5-Unnamed_8
Genes (18): BACH2, CD19, CD24, CD72, CD79A, CD79B, FCER2, FCRL1, HLA-DPA1, HLA-DPB1, HLA-DQA1, HLA-DQB1, HLA-DRA, HLA-DRB1, IL4R, LTB, MS4A1, TCL1A

Column: Table5.xlsx-Supplementary_Table_S5-Unnamed_9
Genes (15): CD19, CD37, CD74, CD79A, CD79B, CD83, CREM, HLA-DPA1, HLA-DPB1, HLA-DQA1, HLA-DQB1, HLA-DRA, HLA-DRB1, IRF8, MS4A1

Column: Table5.xlsx-Supplementary_Table_S5-Unnamed_11
Genes (5): CD63, CPA3, HDC, KIT, TPSAB1

Column: Table5.xlsx-Supplementary_Table_S5-Unnamed_12
Genes (52): C1QA, C1QB, C1QC, CCL13, CCL17, CCL18, CCL20, CCL22, CCL24, CCL4, CCL5, CCR7, CD163, CD276, CD40, CD68, CD86, CLEC7A, CSF1R, CTSA, CTSB, CTSC, CTSD, CXCL10, CXCL11, CXCL9, FASLG, FN1, HLA-DPA1, HLA-DPB1, HLA-DQA1, HLA-DRA, HLA-DRB1, IDO1, IL1A, IL1B, IL23A, IL4R, IL6, IRF1, IRF4, IRF5, KYNU, LYVE1, MSR1, NOS2, PTGS2, TNF, TNFSF12, TNFSF8, VTCN1, WNT7B

Column: Table5.xlsx-Supplementary_Table_S5-Unnamed_14
Genes (8): ARG1, CD163, CD33, CD68, IL34, ITGAM, LAIR1, NOS2

Column: Table5.xlsx-Supplementary_Table_S5-Unnamed_15
Genes (18): AREG, CD14, CSF3R, CXCL8, EREG, FCGR3A, FCN1, G0S2, HLA-DRA, HLA-DRB1, IL1B, LILRB2, LST1, LYZ, S100A8, S100A9, TCF7L2, TYROBP

Column: Table5.xlsx-Supplementary_Table_S5-Unnamed_16
Genes (11): CSF3R, CXCR1, CXCR2, ELANE, FPR1, IFI30, LYZ, MPO, S100A12, S100A8, S100A9

Column: Table5.xlsx-Supplementary_Table_S5-Unnamed_17
Genes (16): CCR7, CD14, CD1A, CD1C, CD207, CD209, CD40, CD80, CD83, CD86, CX3CR1, HLA-DRA, IL3RA, SIRPA, THBD, XCR1

Column: Table5.xlsx-Supplementary_Table_S5-Unnamed_18
Genes (10): IFNB1, IL3RA, IL6, IRF7, IRF8, LILRA4, TCF4, TLR7, TLR9, TNF

Column: Table5.xlsx-Supplementary_Table_S5-Unnamed_19
Genes (20): ACTA2, APOD, COL1A1, COL1A2, COL3A1, DCN, EMILIN1, FN1, IGFBP7, LUM, MMP2, MYL9, PDGFRA, PDGFRB, POSTN, RGS5, SFRP2, SPARC, TAGLN, THY1

Column: Table5.xlsx-Supplementary_Table_S5-Unnamed_20
Genes (10): ACKR1, AQP1, CLDN5, ENG, GJA4, PECAM1, PLVAP, PTPRB, SLC14A1, VWF

Column: Table6.xlsx-Supplementary_Table_S6-Unnamed_4
Genes (5): BRAF, LIMK1, NEK11, RAF1, SIK1

Column: Table6.xlsx-Supplementary_Table_S6-Unnamed_5
Genes (57): ABL1, ABL2, ACVR1, AURKB, AXL, BCR, BLK, BTK, CDC42BPA, CSK, DYRK3, EPHA2, EPHA5, EPHB4, ERBB2, ERBB4, FES, FGFR1, FGFR3, FGR, FRK, FYN, GMNN, HCK, HSPA8, IRAK4, JAK2, KDR, KIT, LCK, LIMK1, LYN, MAP2K1, MAP2K2, MAP3K10, MAP3K20, MAP4K5, MAPK14, MINK1, NR4A3, PDGFRA, PDGFRB, PKN2, PLK4, PPAT, PTK6, SIK2, SLK, SMAD3, SRC, SRMS, STAT5B, SYK, TAOK1, TDP1, TNK2, YES1

Column: Table6.xlsx-Supplementary_Table_S6-Unnamed_6
Genes (26): ABL1, ALK, AURKB, BLK, CLK4, EGFR, ERBB2, ERBB4, FLT1, FLT4, FRK, HIPK4, KDR, LTK, LYN, MET, MINK1, MKNK2, NR1I2, PKN2, PRKD2, RET, SLK, SYK, TDP1, YES1

Column: Table6.xlsx-Supplementary_Table_S6-Unnamed_7
Genes (36): AXL, BLK, BRSK1, CAMK2D, CAMK2G, CHEK2, CSNK1D, EGFR, ERBB2, ERBB4, FLT4, FRK, GMNN, HCK, HIPK4, IRAK1, IRAK4, LCK, LIMK1, LYN, MAP4K4, MAP4K5, MAPK10, MAPK14, MAPK9, MAPT, MINK1, MKNK2, PHKG2, PIM1, PIM3, PRKD2, PRKD3, SIK2, SLK, YES1

Column: Table6.xlsx-Supplementary_Table_S6-Unnamed_10
Genes (7): AURKB, EGFR, ERBB2, ERBB4, KCNH2, RET, YES1

Column: Table6.xlsx-Supplementary_Table_S6-Unnamed_11
Genes (11): FGFR1, FGFR2, FGFR3, FGFR4, FLT1, FLT4, KDR, KIT, PDGFRA, RET, YES1

Column: Table6.xlsx-Supplementary_Table_S6-Unnamed_14
Genes (29): ALK, CCND1, CDK4, CDK5, CDK6, CDK9, CHEK1, CLK2, CLK4, DAPK3, DYRK1A, DYRK1B, LRRK2, MAP4K2, MAP4K4, MAP4K5, MAPK8, MAPK9, MET, MST1R, NEK2, PAK4, PRKAA1, PRKD3, PRKX, RET, ROCK2, RPS6KA3, TAOK1

Column: Table6.xlsx-Supplementary_Table_S6-Unnamed_15
Genes (16): ABL1, BCR, FGFR1, FGFR2, FGFR3, FGFR4, FLT3, KDR, KIT, LCK, LYN, PDGFRA, RET, SRC, TEK, YES1

Column: Table6.xlsx-Supplementary_Table_S6-Unnamed_16
Genes (11): CSF1R, FLT1, FLT3, FLT4, KCNH2, KDR, KIT, MET, PDGFRA, PDGFRB, YES1

Column: Table6.xlsx-Supplementary_Table_S6-Unnamed_18
Genes (51): ABL1, ACVR1, ALK, AURKB, AXL, BTK, EGFR, EPHA1, EPHA10, EPHA2, EPHA3, EPHA4, EPHA5, EPHA6, EPHA7, EPHA8, EPHB1, EPHB2, EPHB3, EPHB4, EPHB6, ERBB2, ERBB3, ERBB4, FGFR1, FLT1, FLT4, FYN, GMNN, HTT, KDR, LCK, LRRK2, LTK, MAP2K1, MAP2K2, MAP4K4, MAP4K5, MAPK14, MTOR, PDGFRA, PDGFRB, PTK6, RET, ROCK2, SRC, TDP1, TEK, TYRO3, VEGFA, YES1
